Paper: PMC9035251
Source: Rummagene, which extracts columns of genes from supplementary tables. Genes are given as human symbols even where the study used another organism, and not in the table's order.

Column: 12885_2022_Article_9446.nxml--Gene
Genes (5): ABCC1, ABCC2, ABCC3, ABCC4, ABCG2
